Gene lists read by software from the paper's tables and supplementary files (Rummagene). Names were converted to human gene symbols, whatever the organism studied; row order is not kept.

Genes (9): ALB, DLL1, DLL3, DLL4, GAPDH, HES1, JAG1, JAG2, NOTCH2
Column: or-34-04-1650.nxml--Gene
Caption: (ALB), JAG1, JAG2, DLL1, DLL3 and DLL4; GAPDH was screened as the control gene (**Table I**)  List of genes analyzed by semi-quantitative RT-PCRNOTCH2JAG1JAG2DLL1DLL3DLL4HES1E-cadherinALBGAPDH

Paper: PMC4564075
